Paper: PMC4414197
Source: Rummagene, which extracts columns of genes from supplementary tables. Genes are given as human symbols even where the study used another organism, and not in the table's order.

Column: oncotarget-06-4385-s005.xlsx-Sheet1-Unnamed_5
Caption: We detected 114 mutations that co-occurred with CNAs in the same patients (**Supporting Information Table S6**)
Genes (109): ABCA6, ABHD17A, ABL2, ACAD8, ADM2, ANK2, ANKRD33B, ARSH, ASH1L, ATF5, BBS2, BPTF, BRPF1, CAMTA2, CD244, CDADC1, CDC42BPA, CDKAL1, CHIA, CLTRN, CPSF1, CWC22, DENND1B, DISP1, DNAJB8, DOCK6, DOT1L, DPF1, EAF2, EPHB1, ETNK2, FAM120B, FAM135B, FCGBP, FOXQ1, FUT6, GOLIM4, GUF1, HEATR1, ID3, IRF6, ITIH4, KRTAP5-4, LRRC37A3, LRRTM2, LSM4, MAML2, MDGA2, MGAT5B, MIA3, MRPL16, MRPS18A, MTUS2, MUC16, MUC2, NAALADL2, NEURL4, NPHS2, NPPA, NPR1, NTNG1, NUP85, OPA1, P2RY1, PAIP1, PCYT2, PIK3R1, PIK3R2, PPFIA4, PRDM16, PRKAR1A, PSMB4, PTPRM, RBMX, RGS18, RGSL1, RPTN, SCN3B, SERPINB9, SIAE, SIGLEC8, SLC22A3, SLC26A6, SLC2A2, SPATA16, SPTA1, STK11, SYCP2L, TBCCD1, TENM4, THAP12, TMC4, TMPRSS13, TNN, TRAK1, TRIM65, TRIP12, TRMT1L, TTC14, UBL4A, USF1, VGLL2, WDR6, ZBTB40, ZNF426, ZNF552, ZNF644, ZNF835, ZNRF4

Column: oncotarget-06-4385-s002.xlsx-Sheet1-Unnamed_2
Caption: 23–211 point mutations and indels per sample (median of 73 somatic variants) (Figure 1A, **Supporting Information Table S2**)
Genes (710): AADACL4, ABCA13, ABCA4, ABCA6, ABCA8, ABCB11, ABCC9, ABHD15, ABHD17A, ABL1, ABL2, ACAD8, ACVR1C, ADAM2, ADAMTS19, ADGRB2, ADGRE3, ADM2, ADORA3, ADRA2B, AGGF1, AJM1, AKAP12, AKAP9, ALG9, ALKBH7, ALMS1, ALPL, AMBP, AMDHD1, ANAPC1, ANGPT1, ANK2, ANKRD13C, ANKRD24, ANKRD33B, ANKRD36, ANO2, ARHGAP12, ARHGAP17, ARHGAP28, ARHGAP8, ARHGEF9, ARID4B, ARL9, ARNT2, ARSH, ASH1L, ASXL1, ATAD5, ATF5, ATP1A2, ATP2B1, ATXN3, ATXN7, AVIL, BABAM2, BAIAP2, BBS2, BCAS3, BCR, BDNF, BICRAL, BIN2, BMP6, BMP7, BPTF, BRD7, BRI3BP, BRPF1, BTK, C8orf74, C9orf78, CA4, CAB39, CACNA1C, CACNA1H, CACNG5, CAGE1, CALCRL, CAMSAP1, CAMTA2, CAPN3, CASZ1, CATSPERB, CCDC122, CCDC171, CCDC185, CCDC32, CCDC38, CCDC8, CCDC88A, CCL1, CD244, CD80, CD93, CDADC1, CDC27, CDC42BPA, CDC42EP1, CDHR3, CDK20, CDKAL1, CEL, CEP250, CEP350, CEP89, CFAP221, CFAP57, CFAP92, CHEK2, CHIA, CHRNB3, CHST15, CKS2, CLASP1, CLEC18B, CLEC3A, CLMB, CLTRN, CMTM7, CNOT1, CNTLN, CNTNAP3B, CNTRL, COL6A2, COX10, CPSF1, CRIM1, CRYBA2, CSMD3, CSPG4, CSTF1, CT47B1, CTR9, CTSL, CTTNBP2, CUX2, CWC22, CWC27, DDX11, DDX28, DEFB131A, DENND1B, DENND2B, DGKZ, DHRS7B, DHTKD1, DHX9, DISP1, DLGAP3, DMD, DMKN, DMTF1, DMTN, DNAAF2, DNAAF5, DNAH2, DNAH3, DNAJB8, DNAJC5B, DNM1L, DOCK11, DOCK6, DOT1L, DPF1, DRD5, DROSHA, DSCAM, DSG3, DST, DTNA, DTX3, EAF2, EBF1, ECHDC3, EDDM3A, EFCAB6, EID3, EIF4ENIF1, ELAC1, ENPEP, EPB41L5, EPHB1, EPPK1, ERBB3, ESYT3, ETNK2, ETV6, EVC, EXOSC3, F5, FAM114A1, FAM120B, FAM135A, FAM135B, FAM184B, FAM227A, FAM227B, FASTKD1, FAT1, FAT2, FAT3, FBH1, FBN1, FBN2, FBXO40, FBXW11, FCGBP, FGF18, FGFRL1, FN1, FOCAD, FOXA2, FOXE1, FOXL1, FOXQ1, FRMD4A, FSCB, FUT6, G3BP1, GAB1, GABRB3, GALNT17, GAPVD1, GAS2L3, GFPT1, GGT6, GOLIM4, GOSR1, GPCPD1, GPR62, GPRC5C, GREB1, GRIK1, GRK2, GTF2H1, GTF3C3, GUF1, GYS2, H1-4, H2BC12, HADHA, HAL, HAPLN4, HCCS, HCLS1, HEATR1, HEPACAM2, HERC2, HK3, HMGCR, HS2ST1, HSD3B1, HSPBP1, HSPH1, HTRA2, IAH1, IARS1, ID3, IFIT1B, IFITM3, IGF1R, IGLL1, IL1RAPL2, INHBE, IPO7, IPO9, IRF2, IRF5, IRF6, ITGA10, ITGA5, ITGA6, ITIH4, ITIH5, ITK, IVNS1ABP, JMJD8, JPH1, KASH5, KCNA2, KCNH3, KCNIP1, KCNQ1, KIAA1614, KLC2, KPNB1, KRT34, KRT85, KRTAP5-4, KY, LAMC1, LCP1, LGMN, LGR5, LHX1, LILRA2, LILRA6, LILRB1, LIM2, LIMA1, LIN7B, LMTK2, LOXL4, LPCAT3, LRIT2, LRIT3, LRRC37A3, LRRIQ3, LRRTM2, LSM4, LTN1, LYST, MAG, MAGEA11, MAML2, MAP2, MAPK1, MAPKAP1, MBNL3, MCAT, MCC, MCMDC2, MDGA2, MDN1, MED12L, MEF2A, MEIG1, MEOX1, MGAT5B, MIA3, MINPP1, MIPEP, MLLT10, MOB3A, MOGS, MORC1, MPP7, MROH7, MRPL16, MRPS18A, MTCL2, MTUS2, MUC16, MUC2, MUC5B, MUL1, MYBL2, MYBPC1, MYH13, MYH2, MYH4, MYH7, MYL6, MYO16, MYO5B, MYO9B, MYOM2, NAA40, NAALADL2, NADK, NAIF1, NALCN, NANS, NAT14, NAXE, NBEA, NCAM2, NEURL4, NFATC1, NGLY1, NLRP9, NME9, NMNAT2, NMT2, NMUR1, NPC1, NPC1L1, NPEPPS, NPHS2, NPPA, NPR1, NR5A1, NRAP, NRP2, NT5C3A, NTNG1, NUP214, NUP85, NUP93, NUP98, NXPH1, OCA2, OGFOD1, OGT, ONECUT1, OPA1, OR10A5, OR10T2, OR1S2, OR2A5, OR2T10, OR2T34, OR2T4, OR2W3, OR4C12, OR4C46, OR4X2, OR51A2, OR51B6, OR51Q1, OSBPL5, OTOL1, OTUD4, P2RY1, PABIR1, PAFAH1B1, PAIP1, PALD1, PANK3, PARP14, PAWR, PAX8, PCARE, PCDH20, PCDHA10, PCDHA12, PCDHB12, PCDHB15, PCDHB4, PCLO, PCNT, PCYT2, PDE10A, PDZD4, PER3, PGAP4, PGBD1, PHACTR4, PHKA2, PHLPP2, PIGG, PIGN, PIH1D1, PIK3CA, PIK3R1, PIK3R2, PITHD1, PITPNM1, PIWIL3, PKD1, PLAAT3, PLCB4, PLEKHG4B, PLEKHN1, PLXNB3, POM121C, POPDC2, POTEE, POU2F3, POU4F2, PPFIA4, PPP1R26, PPP1R9A, PPWD1, PRAMEF12, PRB2, PRB3, PRDM16, PRDM2, PRKAR1A, PRMT2, PRP4K, PRPH, PRRC2B, PRUNE2, PSG11, PSMB4, PSME4, PTBP1, PTCHD1, PTPN12, PTPN23, PTPRM, PTPRO, PUM1, QPRT, RAI1, RALGAPA1, RANBP2, RARG, RASAL1, RASGRF2, RBBP6, RBL2, RBM34, RBMX, REC114, REPIN1, RFX3, RFX7, RGPD3, RGS18, RGSL1, RHD, RHPN2, RIMS2, RIN1, RNF135, RNF180, RNF20, RNF31, ROCK1, RP1L1, RPL6, RPRM, RPS6KA1, RPTN, RPUSD1, RTL9, RUNDC1, RUNX2, RUSC1, RYR2, RYR3, SASS6, SAYSD1, SBK1, SCAF1, SCG2, SCN10A, SCN3B, SEH1L, SEL1L, SEMA3A, SEMA3F, SEMA4A, SENP7, SERPINB9, SERPINF1, SFTPB, SIAE, SIGLEC8, SIK1, SIPA1L1, SIX4, SKP2, SLC13A2, SLC13A5, SLC17A3, SLC22A3, SLC26A6, SLC2A2, SLC2A9, SLC38A12, SLC38A4, SLC4A10, SLC4A5, SLC5A4, SLC8A2, SLFN12L, SLIT1, SLITRK4, SLITRK6, SMARCA1, SMC1B, SMCHD1, SMG8, SMPD1, SMUG1, SNAP91, SNAPC4, SNRNP27, SOCS6, SOHLH1, SORCS2, SORCS3, SPATA13, SPATA16, SPMIP3, SPTA1, SRPK2, SRPX2, SRRM4, ST6GALNAC3, ST8SIA2, STK11, STRADA, STRN3, STUM, SUPT7L, SVEP1, SYCP2L, SYNE1, SYNJ1, SYNJ2BP, TACC2, TAF1, TASOR2, TBC1D22B, TBC1D32, TBC1D9, TBCCD1, TDRD3, TENM4, TERB2, TESK2, TET1, TET3, TG, THAP12, THBS4, THOC6, THSD7A, TIGD5, TM9SF4, TMBIM4, TMBIM6, TMC4, TMED6, TMEM120B, TMEM150A, TMEM175, TMEM248, TMPRSS13, TMTC4, TNN, TNRC6A, TP53, TRAK1, TRERF1, TRIM6, TRIM65, TRIM72, TRIO, TRIP12, TRMT1L, TRPC3, TRPC6, TRPM1, TRPV5, TRRAP, TSNAXIP1, TSPOAP1, TTC14, TTN, TULP3, TUT1, UBL4A, UGT2B7, UIMC1, UNC13C, UNG, URB1, USF1, USP10, USP17L10, USP36, USP8, VAX2, VGLL2, VPS13D, VPS26A, VPS36, VWA2, VWC2L, WDR44, WDR6, WNT8A, YAE1, YME1L1, YOD1, ZBTB40, ZDHHC24, ZFAT, ZFHX3, ZFHX4, ZKSCAN2, ZMAT4, ZNF100, ZNF154, ZNF222, ZNF230, ZNF235, ZNF251, ZNF285, ZNF391, ZNF407, ZNF419, ZNF426, ZNF483, ZNF507, ZNF510, ZNF536, ZNF540, ZNF552, ZNF585B, ZNF608, ZNF638, ZNF644, ZNF729, ZNF778, ZNF800, ZNF814, ZNF835, ZNRF4, ZSCAN5A, ZSWIM8, ZXDC
